Paper: PMC12754226
Gene lists read by software from the paper's tables and supplementary files (Rummagene). Names were converted to human gene symbols, whatever the organism studied; row order is not kept.

Column: mmc1.docx-2-Gene
Genes (11): COL10A1, GAPDH, SOX9, PRG4, COMP, ACAN, MT-CO1, STING1, RUNX2, SOX6, MT-ND2

Column: mmc1.docx-4-Gene
Genes (181): CYBA, IL12B, CASP5, ERBIN, CD86, CXCL3, PIK3CB, TXN, CAMP, IFNA14, CTSK, NOD2, HSP90AA1, FADD, BIRC3, GSDMD, CXCL10, IRAK4, PYCARD, PIK3CD, JAK1, MAP2K2, DEFA3, IL18, NLRP3, TLR5, PIK3R3, MAPK13, IL6, STAT2, IFNA5, CXCL9, RIPK1, CCL3L1, MAP2K7, SPP1, MAPK3, YWHAE, ANTXR2, ANTXR1, MYD88, IFNAR1, PANX1, CCL4L1, MAPK1, CXCL1, MAPK14, TOLLIP, NLRC4, TLR1, MAP2K1, IFNA8, RNF31, XIAP, TP53BP1, BIRC2, MAPK9, STAT1, STING1, TLR2, MAPK8, PLCB3, TXNIP, TANK, IFNA2, RNASEL, MAPK11, TICAM2, CASP4, NFKBIA, CD40, PRKCD, TRPM7, TLR4, CCL5, DEFA6, MAP2K3, AKT3, AKT2, DEFA5, TRAF6, OAS2, IRF5, MAVS, NFKBIB, PKN2, CCL3, LY96, TLR6, IKBKB, TNF, CXCL8, IFNA7, DEFB4A, GBP2, TLR9, NAIP, IFNA4, AIM2, CARD18, PKN1, GABARAPL2, OAS1, MFN2, CCL2, IFNA6, TRAF3, GABARAPL1, IL12A, AKT1, DEFB103A, VDAC2, RIPK2, CARD9, MAPK12, PLCB4, PIK3CA, GPRC6A, LBP, CXCL2, DEFA4, CXCL11, MAP2K4, GABARAP, IKBKG, NLRP1, MAP3K7, MFN1, IL1B, IKBKE, TYK2, CD14, VDAC1, IFNA21, TBK1, CCL4, CASP8, NFKB1, NAMPT, CD80, IFNA17, RAC1, TRAF2, TAB2, DEFA1, TAB1, MAP3K8, IRAK1, BCL2, SHARPIN, TXN2, PLCB2, ATG12, IFNA10, CASP1, NOD1, TRAF5, IFNB1, P2RX7, CTSB, IFNA16, IRF3, FOS, PIK3R1, NLRP6, PIK3R2, BCL2L1, HSP90AB1, RHOA, CASR, ATG5, TNFAIP3, RELA, RBCK1, PLCB1, JUN, TLR8, RIPK3, CHUK, IFNAR2, TLR3
